Source: Rummagene, which extracts columns of genes from supplementary tables. Genes are given as human symbols even where the study used another organism, and not in the table's order.

Genes (125): ABCA8, AGPAT5, ANAPC16, ARHGEF10, ATP4B, BEX3, C15orf62, C4orf36, CA10, CDH20, CETP, CHORDC1, CLDN12, CNTN4, COL22A1, COLEC11, COX4I2, DOC2B, DPP10, EIF2AK2, ELF5, EMCN, EXO5, FA2H, FCGBP, FOXK1, FXYD6, GABRB2, GAL3ST3, GALNT2, GALNT9, GDF15, GTSE1, H1-0, IFNA1, IGBP1, IVNS1ABP, KCNE3, KCNJ3, KLHL34, KMO, KNL1, LAMTOR3, LHFPL3, LIN37, LIN7A, MICU1, MXI1, NBR1, NDC1, NMUR2, NOP56, NR3C2, NUP62, OLAH, OR9Q1, OTOR, PAPPA2, PAQR8, PAX2, PCP4, PDK4, PIP4K2A, POGLUT3, PSG4, PSMD9, RAB5IF, RBAK, RBM25, RHO, RHOBTB1, RIPOR3, RNMT, SAMHD1, SART1, SERPINA3, SF3A3, SGCD, SLC15A4, SLC26A7, SLC28A3, SLC5A1, SLC9B1, SMC5, SMCO3, SMPD3, SOAT1, SPDEF, SPNS3, STK32A, SV2B, TBX5, TCP11L2, TFAP2D, THSD4, TKTL1, TMEM163, TMEM69, TMPRSS2, TOE1, TOM1L1, TOMM5, TRIM63, TUBB6, TUBGCP5, UNC13C, USP1, UTP20, UTS2, WBP2, WDR72, WIPI1, WIPI2, XKR8, ZBTB44, ZC3HAV1, ZFP42, ZFP57, ZNF256, ZNF264, ZNF266, ZNF277, ZNF292, ZNF536, ZNF708
Column: v1.xml-Table_II-Gene_name

Paper: PMC4017641
